Source: Rummagene, which extracts columns of genes from supplementary tables. Genes are given as human symbols even where the study used another organism, and not in the table's order.

Genes (419): SLCO2A1, PRCP, NFATC1, COX17, ELOC, MYH11, MYADM, TCEAL9, TXNDC17, CNN1, RCAN2, PDLIM5, WEE1, PLK3, MCL1, AQP3, ITM2A, CCN1, HBEGF, HNRNPA0, TCIM, JAG1, ROCK2, SLK, CD9, BST2, ITGA8, FOSL2, IER5, NEDD9, LPL, CEMIP2, FAM107A, NPPC, ANGPTL2, TMF1, PCDH7, KDM6B, PEA15, EMP1, SPATA13, HNRNPA2B1, TNFRSF10D, WARS1, ACTB, HBA2, TSC22D3, F2R, TUBA1B, RGS5, CCL2, LRATD1, CRYAB, PELI1, ITPR1, ZFP36, DLC1, CD55, YPEL2, EGR3, ARHGAP26, CALCRL, RBM8A, RBMS1, ATP1A1, TAGLN2, TUBA1C, ODC1, HIGD1A, PTGS2, CAP1, LTC4S, STING1, INHBA, CFL1, CREM, CSRNP1, CSNK1E, SEC14L2, HNRNPR, APLNR, EIF1, HSPA1B, INSIG1, GLUD1, MAFF, SERINC5, MIDN, SELENOS, MSN, ELF1, CSF1, ATF3, RASGRP3, MT1A, CEBPD, NET1, YWHAQ, GASK1B, FAM177A1, CREB3L1, TAMALIN, ARID5A, RBP1, SELENOK, FDX1, STXBP6, GJA1, JMJD1C, SLC25A25, PDLIM7, RHOC, NAMPT, CHSY1, SLC6A6, GYPC, CAV2, HSP90AA1, JUND, ID1, PDK4, DNAJB9, ACKR3, CFAP20, CREB5, PMP22, HSP90B1, CD83, TTN, MT1X, PLPP1, TCN2, ARFGAP3, DNAJB1, SOX17, KLF13, FOS, B4GALT5, GLUL, TPM1, PTPRG, TSHZ2, NFATC2, RNF19A, PPP1R15A, FRY, CEBPB, TPPP3, ITPKC, RHOB, KDELR2, SYNE1, HEG1, MLF1, DDX21, PTP4A3, NFE2L2, MINDY2, HES4, FOSL1, LUZP1, CPE, ABCG2, BTG3, MAP3K8, B4GALT1, LCN6, RGS16, PLCG2, H3-3B, TACC1, MT1M, TRIB1, SGK1, LRRFIP1, SDCBP, UBE2D3, PCDH12, RBM17, FKBP11, ZBTB21, ACTA2, CACNA1C, ISG20, NES, TMSB10, CKB, ICAM1, MAP1B, TPM3, C1QTNF2, LMO7, ADAM15, THBD, SHC1, CCND1, TXN, NFIL3, RAN, TAGLN, SERPINE1, ID3, SH3BGRL3, MRAS, CTSL, ACTR3, IFI6, H1-10, HSPA1A, BHLHE40, MAF, LYVE1, SELENOW, CPNE2, RORB, IL32, KLF6, MAT2A, ZFAND5, SERTAD1, PTHLH, ANXA1, FGFR1OP2, BAG3, YWHAZ, HNRNPAB, PIK3R3, NR4A2, TINAGL1, TIPARP, NR4A1, CD81, ITGA9, CA4, HLA-B, ADAMTS4, STC1, GPATCH2, SPRY1, ARF4, DES, TPM4, KLF4, JUNB, EGR1, CDC42EP3, MT1E, H3-3A, MTRF1L, HNRNPDL, RAPH1, PRKAR2B, MYC, MFSD6, HSPA8, AKAP12, PDLIM3, IER2, FAM3C, LMCD1, ACTG2, CDC42, CTTNBP2NL, ASAP1, NFKBID, PGM2L1, PLAUR, TUBA1A, AKAP13, VSIR, INPP1, LDLR, B3GNT5, PLPP3, APOLD1, DIAPH1, RGCC, HSPB8, INHBB, MT2A, SORBS2, CD200, RDH10, PROCR, YWHAH, ZBTB16, EVL, MDFIC, RDX, RTN4, CDKN1A, TAF13, ZNF24, SLC2A3, ALCAM, PDIA3, ZEB1, MEDAG, PACSIN2, SLC12A2, PNPLA8, SBDS, PFN1, RHOA, NBL1, TUBB4B, SINHCAF, HSPA5, SPPL2A, DDX5, PHLDA1, SERPINB1, DAAM1, IGFBP5, RND1, PRSS23, KRAS, ICAM2, RAMP3, UBC, SOCS3, ITPRIP, PER2, ARID5B, PLN, DDX3Y, SNX7, VASP, SPAG9, FKBP5, FHL1, MXD4, DUSP1, PI16, NPNT, EMP3, NHERF2, ENDOD1, SDC1, BMP2, C11orf96, KLF2, PTGDS, SLC38A2, CALM1, PTPN5, TMEM88, MYL6, AMD1, DUSP5, ADAMTS1, CUX1, SMAD3, IRF1, CYCS, FGR, SYNM, F2RL3, CRIP1, HS3ST1, FGL2, LMNA, SMTN, GOLGA8A, RRAS, MYL9, GADD45B, DDX3X, YBX3, BTG1, TCEAL3, FXYD6, FILIP1L, KLF10, NFKBIZ, XAF1, TGFB2, HYAL2, HECW2, PER1, SOD2, LRP11, CA8, S100A11, CAVIN2, IFI44L, HNRNPA3, IFI27, PRDX1, NDRG1, PNP, EDIL3, MAP1LC3B, FOXP1, TSPYL2, TIPE3, PXDC1, KLF9, DSTN, RAMP2, PTMA, THSD4, BTG2, IGFBP6, FOSB, AFF4, TIMP3, UPP1, EFNB1, NFKBIA, EGR2, ATP2B1, DNAJA1, SRGN, DYNLL1, HLA-DRB1, TPM2, CRIP2, BZW1
Column: supplementary_table_1.xlsx-DEG_pc-S-EC3-pc-S-EC3_Compare_erectile_dysfunction_ECs_vs_normal_ECs_using_combined_ED_ED_DM_and_ED_nDM

Genes (210): MGP, EFNA1, FAM43A, RPL36, PERP, VPS13C, RPL41, OLFM1, RPS18, HHEX, NNMT, KDR, GPRC5B, ELN, RPL14, PPP3CA, PDE1A, GIMAP4, PLK2, ZCCHC24, EGFL7, A2M, MINDY4, RPS28, RPS27, ADAMTS5, RPS4X, RPL22, PFDN5, ERP29, DCN, AHNAK, RPS19, RPS12, SEMA6A, TPT1, ABCG1, GIMAP1, FN1, RASSF10, RPL37, COL18A1, PCLO, RPS15A, GJA4, RPL37A, RPL19, NPC2, RPL18, PPCS, IMP3, TCF15, OARD1, APOD, RPL12, RPS2, EIF2A, IL34, RPL36A, UBA52, SERPING1, ACKR4, VPS51, ANP32B, RPS3, GBP4, RPS9, GIMAP8, SMAD1, GALNT15, WWP1, NOP53, CCDC3, RPL27, RPS14, HIF3A, EIF3F, MCTP1, PLSCR4, RPL18A, SEMA6B, FLI1, ZFP36L2, RASA4, CDH13, SPAAR, HLA-A, RPL38, RPLP1, AKR1C2, TLL1, RPL27A, USHBP1, BRI3, RPS24, RPS27A, LMO2, S100A16, CYBRD1, DLL4, CMTM8, GABRE, SMIM26, NFIB, EFNB2, PECAM1, DOCK9, RPL30, RPL35A, SEL1L3, MAFB, STX6, TNFRSF1B, UPF3B, LRP5, RPSA, SIRAL2, ADGRA2, RPS19BP1, RUNX1T1, CFH, S100A13, S100A6, FMO2, RPL34, SPARCL1, VWF, LYL1, ZNF33B, CLU, CRTAP, DEPP1, RPL3, GPR146, ALDH1A2, BMP4, AHNAK2, ANKRD29, EFEMP1, ARL4A, PMEPA1, CCDC85B, COL1A2, FIS1, TFF3, PHACTR2, VAMP5, TNFSF10, RPL13, PLA2R1, CDA, SDHAF1, IGFBP4, SLPI, RBM43, RBIS, APOL3, BTN3A2, NRN1, HAPLN3, MPP1, KIT, COPRS, EGLN3, ARHGAP29, SESN3, PPP1R16B, RPL35, RPL26, LGALS3, RPL11, RPS21, MMRN1, RPLP2, GSDMD, HLA-DQA2, SGCE, FBLN2, GIMAP7, S100A4, MYRIP, CCL14, LYST, NAA38, WFS1, RPL10, NRP2, RPL15, RPL32, SELENOP, ENG, GPX4, KCTD12, CGNL1, SNCA, HRCT1, UQCRB, RPL39, SCNN1B, SOX18, RPS6KA2, RPS10, GIMAP6, BBLN, INMT, ANKRD50, ZC3H6, CLDN5, CST3, TOMM7
Column: supplementary_table_1.xlsx-DEG_pc-S-EC3-Unnamed_8

Genes (343): MRAS, CYCS, AQP3, RRAS, ADAMTS1, CSNK1E, SERPINE1, MYL9, NEDD9, IER5, TPM3, NFKBID, KLF4, JUND, FOSL1, RNF19A, PDLIM5, LCN6, HSPA5, ZFP36, RDX, GADD45B, RBM17, DNAJA1, ITGA8, PRDX1, ITGA9, INPP1, CUX1, HLA-B, TIPARP, CEBPB, SRGN, TMSB10, PPP1R15A, STC1, DDX5, SYNM, EDIL3, TUBA1A, LMO7, NFE2L2, IL32, CSRNP1, DES, CPNE2, PLN, THSD4, TCN2, HSPB8, HSP90AA1, MAFF, ARHGAP26, LRATD1, CDKN1A, RHOA, C1QTNF2, PDLIM3, CFL1, SBDS, TGFB2, SLC12A2, ADAMTS4, AKAP12, RAN, SPRY1, IER2, CFAP20, PNP, MXD4, BHLHE40, TUBA1C, MYC, SINHCAF, APOLD1, TSPYL2, GLUL, MYH11, MSN, ACTG2, SMTN, FGFR1OP2, TPM1, PCDH12, AKAP13, MT1A, H3-3A, FGL2, ATF3, MDFIC, SERPINB1, RASGRP3, SMAD3, TTN, H3-3B, CREB3L1, TUBA1B, DUSP5, HECW2, GASK1B, HNRNPAB, KLF13, C11orf96, AFF4, KLF10, CREB5, DDX21, AMD1, ATP2B1, DSTN, S100A11, NPNT, TRIB1, ITPR1, JUNB, IFI6, HNRNPA0, ASAP1, TAMALIN, ATP1A1, LDLR, NR4A1, NAMPT, TACC1, BMP2, TAGLN2, FXYD6, MIDN, PRKAR2B, PLPP3, DYNLL1, FAM177A1, MEDAG, SNX7, PLPP1, CD81, CEMIP2, SDC1, TXN, FOSL2, CCND1, SH3BGRL3, NDRG1, EMP1, PTGS2, CDC42EP3, SLC25A25, EFNB1, ACTA2, ELF1, HSPA8, SYNE1, NFIL3, NFKBIZ, CCL2, MT1M, FKBP5, CAV2, TUBB4B, ITM2A, RORB, PER1, PTHLH, IFI44L, CAVIN2, ITPRIP, CA4, JAG1, B4GALT5, MAP1B, TPM2, PROCR, HNRNPA3, ITPKC, FAM3C, HNRNPR, PXDC1, HES4, MAT2A, CALM1, KLF2, MAP1LC3B, UBE2D3, HIGD1A, NFATC2, EMP3, RCAN2, FKBP11, TPM4, RBMS1, MLF1, MYL6, HS3ST1, CNN1, FILIP1L, PLK3, TMEM88, DLC1, PEA15, FAM107A, FDX1, SLCO2A1, TAGLN, RAMP3, TMF1, EGR2, CD83, HLA-DRB1, KDELR2, RBP1, MCL1, VASP, RHOC, LPL, RTN4, HNRNPDL, ZNF24, LUZP1, ID1, SGK1, PFN1, TXNDC17, RAPH1, ACTR3, BST2, PRCP, CHSY1, CAP1, GPATCH2, SLC6A6, ZFAND5, CRYAB, ACTB, TIPE3, PTMA, YWHAZ, PHLDA1, DNAJB9, SERTAD1, KDM6B, ACKR3, ENDOD1, TAF13, NR4A2, KLF9, NPPC, CCN1, TNFRSF10D, BZW1, COX17, RGCC, EIF1, CPE, EGR3, HEG1, ALCAM, HBEGF, ANXA1, DUSP1, TSC22D3, CREM, WARS1, PDIA3, RGS16, CD9, F2RL3, PGM2L1, PELI1, CALCRL, UPP1, DDX3X, TCEAL3, IGFBP5, HSP90B1, RND1, WEE1, NBL1, LRP11, IFI27, SDCBP, CACNA1C, IGFBP6, NFKBIA, CDC42, NES, APLNR, DIAPH1, MYADM, FOS, BAG3, YWHAH, MTRF1L, PER2, PCDH7, GOLGA8A, SELENOS, NHERF2, MT1E, ZEB1, CKB, RDH10, UBC, THBD, PTPRG, RBM8A, HSPA1B, TSHZ2, FGR, FOSB, PTGDS, INHBA, CRIP2, KLF6, ZBTB16, ODC1, YWHAQ, LRRFIP1, CA8, LMNA, SELENOW, EGR1, CD55, NFATC1, B4GALT1, PRSS23, PTPN5, ELOC, MT1X, YBX3, KRAS, PLAUR, HYAL2, CD200, HNRNPA2B1, BTG1, SOCS3, PACSIN2, BTG3, PI16, BTG2, ARID5A, SEC14L2, RGS5
Column: supplementary_table_1.xlsx-DEG_pc-S-EC3-Unnamed_16

Genes (132): ACKR4, FLI1, NFIB, UQCRB, RPS14, PLK2, PPP3CA, RPS4X, RPL27A, SOX18, RPS2, ADGRA2, S100A6, LYL1, CST3, VWF, RPS9, IGFBP4, PPP1R16B, HHEX, STX6, RPSA, HLA-DQA2, RPS10, RPL10, RPL34, AHNAK, RPS18, S100A4, RPS27, UBA52, GIMAP4, KIT, FBLN2, IL34, RPLP1, RPL18, RPL38, PHACTR2, ARHGAP29, RPS27A, SMAD1, SDHAF1, RPS24, HRCT1, PMEPA1, CLU, GIMAP7, GPR146, GJA4, CFH, RPS12, COPRS, PFDN5, RPLP2, RPL35A, MINDY4, RPL35, ZCCHC24, RPL11, RPL30, RPL36A, NPC2, CCDC3, FMO2, RPL41, RPL37, RPL22, CCL14, AHNAK2, RPL27, LMO2, PERP, VAMP5, EGLN3, EGFL7, ELN, DOCK9, RPL26, WFS1, MAFB, EIF3F, NRN1, RPL3, COL1A2, ARL4A, RPL13, RPL15, S100A13, LYST, SERPING1, KCTD12, CDA, AKR1C2, ANKRD29, SEMA6B, TPT1, SPARCL1, RPL19, RPS19, RPL12, RPS21, RPL37A, ZFP36L2, NRP2, IMP3, LRP5, BMP4, PLSCR4, NNMT, MGP, MCTP1, ZNF33B, RPL39, HLA-A, MMRN1, RPS15A, SPAAR, RPL32, GIMAP1, CLDN5, RPS3, TOMM7, RPL14, PCLO, ABCG1, CMTM8, DEPP1, RPL18A, RPS28, RPL36, NOP53
Column: supplementary_table_1.xlsx-DEG_pc-S-EC3-Unnamed_24

Genes (258): TIPARP, SKIL, LIPA, NHP2, ABI3, HES1, BMPR2, SLC25A25, STX12, EMP3, ADAMTS4, PDLIM1, BTG3, TRIB1, C2CD4B, CSRNP1, FGL2, AKAP12, ISG15, SERPINE1, MSN, MEX3C, BMP6, TNFRSF12A, ACTN1, CNN1, CD81, PTGS2, MMP2, VWF, FOSL2, CLIC1, PPP1CB, IER5, PFDN2, PKIG, MSX1, CEBPD, ADAMTS6, DLC1, MIDN, ITPKC, BIRC3, PLS3, TSC22D1, HYAL2, AP1S2, MAP1LC3B, TPM1, MAP1B, ETS2, EGR1, PTMS, SERTAD1, TAGLN, CSRP1, HSPB1, SPOCK1, NR4A1, ARPC5L, ACTN4, TAGLN2, PDLIM4, MAP3K8, PLPP1, DSTN, CD9, YWHAG, PDLIM7, BHLHE40, CALM2, TUBB6, PROCR, MT1A, ATP1B3, KRT19, AR, SPARC, FHL1, PTHLH, NET1, CCND1, MYC, MT1M, DNAJA1, TUBA1A, PHLDA1, GAPDH, MT1E, RASD1, EGR3, CD44, SRSF3, SYNPO, CALD1, BAG3, VCL, ACTG1, MYL12B, UBE2D3, KLF4, APOLD1, FXYD5, NFATC2, CRIP1, ATF3, CTSZ, CD164, KLF9, TPM2, PDLIM3, TIMP1, TM4SF1, MGP, MAT2A, ACKR3, ACTG2, IFIT1, DPH3, DYNLT1, PI16, NAMPT, NNMT, CD151, TNFRSF10D, SOCS3, PTGIS, HLA-B, FSTL1, ANXA1, NES, TPM4, MT1X, CNST, CDKN1A, IGFBP6, FAM107A, CRYAB, MYH11, FGR, UGCG, CHSY1, PTGDS, CCL2, IGFBP7, ACTA2, EDN1, SHISA5, IFI6, CLTB, ARF6, TUBA1C, STOM, KLF10, CLIC4, NFIL3, SGK1, ZBTB16, HOMER3, DES, KPNA2, CITED4, NEDD9, GPRC5A, ITPRIP, ADAMTS9, GADD45A, PDLIM5, TUBB4B, SRGN, PIM1, DCUN1D3, CXXC5, SPRY1, LDLR, RTN4, PNP, BST2, PPP1R14A, PALLD, NHERF2, CFL1, SLCO2A1, MYL6, ARPC2, LMCD1, PELI1, THSD4, CCT7, DYNLL1, RCAN1, ZYX, S1PR1, B4GALT1, CDH13, GJA1, MAFF, FLNA, HLA-DRB1, CALM1, TCN2, THBD, MT2A, MYL9, EHD2, RGCC, ABL2, MYLK, DDX21, PKM, HSPH1, CAV2, CLU, AIF1L, COL4A2, SLC2A3, ZEB1, ENG, SLC6A6, GADD45B, VAPA, MYADM, EMP1, CD63, ARID5A, RHOC, DKK3, S100A11, SLC12A2, NFKBIA, ARID5B, ANXA2, CX3CL1, PFN1, IFI27, ATP1A1, LMNA, PLAUR, FOSL1, GPR4, ADAMTS1, NOS3, GSTO1, DDAH2, DUSP5, PTMA, PLN, WEE1, TES, OCIAD2, TUBA1B, RAN, MYL12A, AQP1, MCL1, CAP1, HSP90AA1, ACTB
Column: supplementary_table_2.xlsx-pc-A-EC-Unnamed_25

Genes (477): MYC, IL3RA, DPH3, ADAM15, TAGLN2, YWHAH, CDC42EP3, BNIP2, VCL, PLAUR, AIF1L, TPST2, SPATA13, PPP1R14A, ARF6, ABCB1, EGR3, KYNU, EVL, TAGLN, GPRC5B, TAF7, BCLAF1, PPP1CB, TNFRSF12A, NFKBIA, SOCS2, CHD1, RNPS1, RRAGA, APCDD1, CSNK1A1, DDX21, SWAP70, TMEM178A, FLT1, TUBB2A, HYAL2, BTG2, GOLPH3, BSG, PCDH1, PTP4A3, GADD45A, DBNL, TUBA1A, TSC22D1, CITED4, TGFB1I1, FOSL2, FURIN, EMCN, FOXO3, PDLIM1, EIF2AK2, IFNGR1, TRIM16, MT1M, MYL6, IFITM3, MET, EGR1, CDA, TUBA1B, UACA, IFITM2, ARPC2, AQP7, MT1X, GNB1, GRAMD1A, MYH11, KLF9, RRAS, LRRC8A, MEX3C, ELF1, RDX, CHSY1, DDAH2, FRZB, PICALM, MAT2A, RALGDS, HERPUD1, CSRNP1, ST6GALNAC1, GNAS, EPAS1, BZW1, ITGA1, NFE2L1, MT1E, FOSB, UBE2D3, PTMA, TMEM165, COL4A1, KLF2, CPEB4, NEDD9, STAT3, PTP4A1, JUNB, TFG, STMN1, IFIT3, SHISA5, PLCB1, ACTB, IFI44L, ZBTB10, UBE2J1, PTPRG, CKLF, VAT1, DIS3, THSD7A, HSP90AA1, MAP1LC3B, HLA-B, SPRY1, HSPA5, CDC37, CD320, MT1A, SRGN, BCAM, GPIHBP1, RASGRP3, SOCS3, HLA-DRB1, CALCRL, PFN1, ZNFX1, TNFRSF10D, INSR, IRF7, KLF4, PTGDS, PALMD, JAG2, SYBU, MT2A, PELO, SLC39A10, TUBB4B, TMEM259, SERPINH1, NXT1, PSMB5, SORBS2, PLLP, KLF11, FBLN2, ACTN4, GPX1, MEF2C, TSPAN13, SAV1, OSTF1, PLS3, NFIL3, DUSP1, ADAMTS1, NR4A1, SNAI1, FNIP2, JAG1, ABL2, AQP1, SERTAD3, EIF1B, DLC1, PRDM1, TNFAIP1, BCAP31, PPP1R15B, UPP1, CEBPG, PTPRB, S100A11, ADAMTS9, RYBP, GJA1, EIF4A1, EHD4, CAPNS1, KLF10, AKAP13, CTNNB1, MXD4, ZFP36, PPP1R12A, SERTAD1, NAMPT, PGK1, DCLK2, BHLHE40, AHCYL1, KPNA2, INSIG1, ALPL, LSG1, BAG3, FOS, ENPP2, ATP1B3, DES, SLC2A3, CFAP20, CXCL12, TIMP3, LGALS9, CDC42, BTG1, SRSF10, G3BP1, ID3, PDK4, PHLDA1, ATP1A1, CD200, MCC, ATOH8, STC1, SEMA3G, NES, MYO1C, IRF2BPL, MTRF1L, SPRY4, LRRFIP1, GADD45B, BST2, TMSB10, ANXA3, DNAJA1, MAP1B, CEBPD, EML4, NOLC1, RAB5C, YWHAQ, PLK3, AP1S2, APP, VMP1, WEE1, MAP3K8, PLPP1, AKIRIN1, GLUL, CD93, LMNA, TPM1, PKN3, CALM1, TRMT10C, CYCS, HNRNPAB, APOLD1, ARHGAP5, PARP14, SREBF2, CDK2AP1, FGF2, ETS1, CDC42EP4, KLF7, SLC25A5, PDLIM5, AHR, ARPC1B, CD81, CFL1, TBC1D1, ASS1, IFITM1, SAT1, UGCG, FAM107A, CAV2, RASGRF2, RAPGEF2, EGLN2, ID1, SRP14, IGFBP7, IL27RA, GAPDH, ARHGAP18, STX12, RGCC, DUSP6, CPNE8, MDFIC, CCL2, TSPAN14, CLTB, PPP1R15A, A2M, EMP1, ISG15, IER2, NHERF2, CRIP2, DUSP5, MCF2L, ARFGAP3, IFI27, ADAMTS4, PIM1, SARAF, ZMIZ1, DIAPH1, ELOVL1, ESAM, TES, SLK, PLCG2, ADAMTS6, TNS2, MSX1, CCNY, PDGFD, ETS2, ACTA2, IER5, ACTG2, CD99, MEF2A, MGAT1, GOLGA8A, RHOA, PSENEN, BTNL9, JMJD1C, CX3CL1, IFIT1, CARHSP1, SOX17, APLP2, SFPQ, TMEM204, ZNF580, COX17, STOM, RAN, TUBA1C, KDM6B, LTBR, ITM2A, HBEGF, PCGF2, HNRNPA0, EIF5, ITPKC, ACTR3, CPNE2, RSU1, SLC52A3, NOS3, JAM2, TUBB6, YBX3, XAF1, CTSH, LAMA5, GPCPD1, RAB5A, ERC1, LARP1, RHOB, CDC42EP2, AGPAT2, ENTPD1, FGL2, RGS16, PEA15, GMNN, ODC1, ACTR2, ATF3, TOPORS, EIF1, FAM171A1, FOSL1, YWHAZ, HIPK3, SLC25A25, RFTN1, ACTG1, FBLIM1, TPM4, PIK3R3, LSR, JUND, HNRNPK, ARID5A, EDNRB, TPM2, LMCD1, SCARB1, CDKN1A, ITPRIP, MAFF, MYL9, CCNL1, EIF4G3, PML, HEG1, HEY1, LAPTM4B, GSN, CXCL2, DDX5, ZEB1, DNAJC15, IQGAP1, ZFAND5, PER3, TRIB1, RHOC, IL6, IFI16, RTN4, MIDN, KHDRBS1, RBBP6, LDLR, CDH11, SGK1, HSPA1B, HLA-DRB5, MCL1, FKBP1A, OCIAD2, RAMP2, TM4SF1, ZBTB16, LUZP1, NQO1, THBD, LIFR, PNP, BCL2L1, ICAM1, MYADM, RAC1, EIF4G1, LIMS2, ARPC5L, CPLX1, SBDS, VEGFC, TPM3, ANXA1, PER1, PTP4A2, TIPARP, GADD45G, KRAS, CLIC4, KLF13, MX1, C2CD4B, FGR, HSPA2, SPARC, CNN2, NFKBIZ, IFI6, IGFBP2, ITGB1BP1, ZYX, PSMC1
Column: supplementary_table_2.xlsx-pc-VcapA-EC-Unnamed_25

Genes (439): GABARAP, SERTAD2, RHOA, AP1S1, TUBA1C, IL6, PNRC2, FKBP5, WNK1, SHISA5, SELP, AP1S2, EPHA4, PIK3R3, ACTG1, FGF2, PMP22, ABCG2, BAG3, ZYX, DOC2B, CPXM2, SLC2A3, PFN1, TMSB10, SCARB1, KHDRBS1, CTSH, FBXO31, MCL1, LGALS9, HIPK3, FGR, MAT2A, CSRP2, UACA, RTN4, IRF1, CSF3, EPS8L2, RAC1, DBN1, ACTN4, FAM89B, ETS1, THSD7A, ETF1, ACKR1, CSNK1A1, PCDH1, CSRNP1, NEDD9, RHOU, NOS3, UBE2D3, DDAH2, S100A11, AKIRIN1, CD58, FXYD5, KLF4, EMP1, PLAUR, CNN3, TPM1, NFKBIA, SH3BP4, PKM, MSX1, IFI27, MFSD2A, SYT15, GNB4, RHOC, GOLGA8A, SLC38A1, IGFBP7, NFKBIZ, DIS3, DAAM1, RASGRP3, LMNA, ARPC1B, IFI44L, SLK, PALM, LMCD1, ZFAND5, PLCB1, EIF4A1, SERBP1, PLEKHG1, SRGN, SET, CALCRL, SPCS3, AQP1, TPM4, SPRY2, LIFR, RALY, CELF2, UGCG, VASP, TES, MARCKSL1, PDLIM5, CCDC68, MT1M, RAB11A, CDC42, SGK1, SOCS2, BZW1, BST2, RASAL2, RPGR, HSPA5, HOPX, NFIL3, SLC25A5, CDKN1A, BCAP31, PTPRG, KLF6, ID1, IFIT1, PTMA, LEF1, TRMT10C, DES, KRT18, NBL1, HYAL2, IER5, ATP1A1, LDLR, EIF4G2, SELE, GGT5, ATF4, EIF3I, RAMP2, ADAMTS4, ST6GALNAC1, ID3, EGLN1, LSR, HLA-DRB1, CSTB, CDC42SE1, FOXO3, ELOVL1, CARHSP1, RAB5C, ODC1, DOCK11, SIGIRR, BCL3, ZNF608, DDX21, CCL2, IMPDH1, DNAJA1, HSPA1B, TXN, DDX3X, S100A10, RBFOX2, NAA10, ACTA2, ANXA1, GLO1, SOCS3, SAV1, CDC42EP3, NAMPT, JAG2, SLC25A25, SPATA13, ENG, SPOCK1, TIMP3, FOSL2, NES, VAT1, PTPN14, ZC3HAV1, BSG, PDK4, UPP1, TMBIM1, YTHDF2, MT1E, MAFF, SPAG9, HSPA1A, ADAM15, PRDX1, PPP1R15A, GADD45B, GSPT1, GUK1, LDHA, APCDD1, IFI16, FAM107A, MEOX1, XAF1, CD320, IGFBP2, ENO1, UTP3, TOPORS, CDH2, ARPC5L, MGAT1, TRIOBP, SEMA3D, SLC39A10, KLF9, HLA-DRB5, YWHAQ, MRAS, CAP1, EEF2, JUNB, BAG5, APOLD1, MIDN, ZNRF3, CDC37, TUBB4B, MAP3K8, DPH3, NPNT, DLC1, STOM, INSIG1, TPD52L1, SAMHD1, SLC1A5, FAM171A1, INSR, CNKSR3, ADAMTS1, YWHAH, SFPQ, TMEM165, RAN, SOX4, SOD2, HEG1, RGS16, SOX17, AGRN, UBE2J1, SSH1, BTG2, STMN1, NXT1, ARL6IP1, DEGS2, AGPAT2, HLA-DPA1, ADAMTS9, TACSTD2, EIF1, PIM1, MAP1LC3B, IFITM2, HELZ2, GJA1, NOLC1, STAT3, BHLHE40, AKAP12, IER2, HIF1A, ACTG2, TUBB6, DDX5, NKTR, CCND3, RAPH1, ITGA6, GRN, SWAP70, ELF1, MT1X, HNRNPK, CD200, RRAGA, RALGDS, C2CD4B, LTBR, PNP, DUSP6, GPCPD1, SYNE1, SHC1, GNAI3, LPAR6, CORO1C, ABCB1, MET, PDLIM7, TSPAN1, EZR, VMP1, DPEP1, HSP90AB1, FOSL1, HNRNPA0, CDA, ITPRIP, EHD4, YBX3, JUND, GNAI2, AKAP13, CEBPD, SPRY1, SERPINH1, MKNK2, EPB41L3, MYO1C, ARPC2, VCAN, ICAM1, PHLDA1, PTTG1IP, JMJD1C, PLK3, ARF6, MYADM, TAF7, NHERF2, GOLGA4, IFI6, SRSF10, ARID5A, MT2A, ARHGDIA, THBD, CNN2, PDE10A, RAP2A, GLUL, TBC1D4, ARID5B, ZFP36L2, ITM2A, MTRF1L, CFL1, LRRFIP1, KRT7, STC1, IRF2BPL, DIAPH1, LUZP1, PDLIM1, PLCG2, NUCB1, JAM2, PELO, CCNL1, TIPARP, NQO1, HBEGF, CCND1, FOSB, DUSP5, TPM2, ELOVL7, GAS2L1, RPL17, ACTB, CD55, EML4, SNAI1, MEF2A, ITPKC, CALR, TNFRSF10D, TPM3, PTPRB, MYH11, GADD45A, MT1A, ITGB1, PTP4A3, IRF7, KLF10, LTC4S, LIMS2, SMAD9, EGR1, ZBTB16, FRY, HNRNPM, IFIT3, HSP90AA1, PALMD, SORBS2, TPST2, NFATC2, CRIP2, PLEKHO1, PTPN5, MTPN, AHR, GAPDH, ATF3, SLC52A3, EVL, PPP1R15B, ZFP36, B3GNT5, ENTPD1, MEX3C, FRMD4B, ATP2B1, ZNFX1, BCLAF1, PIK3C2A, BTG1, SPHK1, PTGDS, BDKRB2, HNRNPAB, MYC, TM4SF1, TIAM1, CHSY1, TUBA1A, TRIB1, TSC22D1, SERTAD1
Column: supplementary_table_2.xlsx-pc-S-EC1-Unnamed_25

Genes (366): RAPH1, INHBA, ANXA1, ACTG1, IL6ST, DIS3, DLC1, NKTR, NFE2L2, MYL9, ARFGAP3, ADRB2, BCL3, SEMA4A, ZFP36, NFATC1, ATP2B1, ODC1, IRAK3, MYADM, CDC42SE1, PACSIN2, PDLIM1, STOM, CXCL2, TAGLN2, SPAG9, NAMPT, JMJD1C, SERTAD1, YWHAH, JUNB, MT1X, MAP1LC3B, TSC22D3, MT1M, VEZF1, S100A10, IFI27, TIMP3, DDIT4, ARHGAP26, FOXP1, HNRNPM, DNAJA1, FLT1, SYNE1, SPRY4, KLF4, CCND1, TUBB4B, TIPE3, DDX3X, TUBA1A, ARF6, HSPA1A, RORB, RBP1, CYCS, CALCRL, IGFBP5, TSC22D1, PLK3, VPS37B, GPRC5A, ZC3HAV1, SON, ARID5A, CDKN2D, ETS1, LPL, PNP, PALMD, ATP1A1, RYBP, TRA2B, PIM1, HIPK2, IFRD1, ELF1, HLA-DRB5, HNRNPA0, MIDN, ITPRIP, MYC, CCNH, HNRNPU, RALGDS, TRIB1, LIMCH1, TNFRSF12A, KLF13, FOSL1, MYLK, TOB1, NFKBID, SERTAD3, TAF7, LSR, PIK3R1, DUSP5, MLF1, PODXL, KPNA4, ACKR3, DPH3, GADD45B, PMP22, CELF2, ITM2A, BZW1, CEBPB, RBM39, JUND, SYNM, NDRG1, CSF3, HLA-DRB1, HNRNPA2B1, PTP4A3, TIPARP, EMP1, PIK3R3, UPP1, IFI6, TPM1, MDFIC, CFAP20, DES, INHBB, ID1, ACTB, DDR2, TUBB2A, PCDH12, PPP1CB, SLK, SFPQ, HSP90AB1, ARHGDIA, PLAUR, EIF4G2, EHD4, TUBB6, SOCS2, SERPINB1, KLF6, HBEGF, PER1, CCL2, EIF1B, CSRNP1, SBDS, FUS, MEDAG, CD55, IGFBP3, ICAM1, APOLD1, UBE2D3, JAG1, SMOC1, LUZP1, SNAI1, PTGDS, PDGFA, HNRNPF, NEDD9, TSPYL2, AKIRIN1, BCLAF1, CD9, SOCS3, TOB2, DEK, SMARCA5, MAP3K8, CALM1, IQGAP1, AKAP12, KMT2E, NASP, BST2, PNRC2, MCL1, AKAP13, BTG2, HIPK3, NR4A2, PDK4, FKBP5, TOPORS, ZFAND5, RBM25, AHI1, STAT3, ITPKC, IGFBP6, ARL5B, EVL, STXBP6, THBD, CWC25, EGR1, TXN, CPE, INPP1, IER5, BTG3, CDC42EP3, ST6GALNAC3, EIF5, KRAS, LMNA, DDX5, TLE4, KLF10, FOSB, NR4A1, BAG3, B4GALT5, PLXNA2, REEP3, MAT2A, TPM2, IL4R, HIC1, TAF13, SLC2A3, XBP1, KBTBD2, ACKR1, AP1S2, LMCD1, SNAPC1, KLF9, RHOU, TES, BPTF, TMBIM1, PPP1R15B, CKB, DDX21, DNAJB1, CDKN1A, PDLIM5, SLC25A25, SORBS1, COCH, STC1, HSPA1B, RBBP6, BAIAP2, SOX17, SRRM2, KDM6B, EGR3, CDC42EP4, TACC1, CDC42EP2, CALD1, LRRFIP1, ADAMTS1, HSP90AA1, CHSY1, RGCC, JDP2, HEG1, VAMP2, THSD4, ZBTB16, ATF3, SKIL, MYH11, YWHAZ, BCL6B, NFKBIA, NOLC1, HSPA8, PER2, CAV2, FMO2, PPP1R15A, NPNT, ACTA2, PROX1, PCF11, REL, BHLHE40, ITPR1, TNFRSF10D, SERPINE1, PLCG2, SOD2, HSPH1, RAB21, TPM4, PLPP1, HNRNPA3, UBE2S, UTRN, ACTG2, IL33R, C2CD4B, SLC1A5, NFKBIZ, B3GNT5, TUBA1C, ENTPD1, EIF1, RND1, PTGS2, MT1E, PRRC2C, CHD1, TPM3, ZC3H12A, TNFAIP3, ABCG2, IFI44L, TTN, ITGA9, SDCBP, SLC12A2, INSIG1, NUCLEOLIN, HYAL2, SGK1, CD200, IER2, YBX3, EIF4A1, PDLIM3, MAFF, CNN1, SMTN, ADAMTS9, CEBPD, NCOA7, NBL1, VGLL4, DUSP2, XAF1, CCNL1, GGT5, IRF1, TJP1, NFATC2, HSPB8, TPST2, HBB, RTN4, EGR2, FDX1, SRGN, AKAP9, NRARP, FOSL2, CREM, NFIL3, PCM1, FAM107A, CD83, RFX2, LDLR, SRSF10
Column: supplementary_table_2.xlsx-pc-S-EC2-Unnamed_25

Genes (360): LYVE1, LTC4S, MAT2A, RHOA, SOD2, CDKN1A, ELF1, RAN, UBE2D3, CSF1, NEDD9, RGCC, PTHLH, TPM4, DSTN, DAAM1, PLN, AKAP12, TAGLN, MIDN, ZFAND5, NR4A2, PEA15, CYCS, ARID5A, EMP1, STC1, RBP1, IFI27, SPRY1, TPPP3, ITGA9, MCL1, CREB3L1, MEDAG, HBEGF, WEE1, RND1, MT2A, ACTG2, RGS16, TSPYL2, APOLD1, ACTB, MXD4, HLA-B, ARHGAP26, ATF3, LDLR, AKAP13, CDC42, KDELR2, ID1, ABCG2, EMP3, PROCR, HNRNPA0, INPP1, PLK3, PNPLA8, SEC14L2, EGR3, MT1A, KLF2, HSPA1B, TACC1, ROCK2, PI16, SBDS, HBA2, HNRNPAB, NES, PLPP1, FDX1, SLC38A2, MT1X, SLC2A3, SLC6A6, TUBA1A, RRAS, RDX, MT1E, NFATC1, FXYD6, JUND, LUZP1, PCDH12, PIK3R3, ITPRIP, ZFP36, TMEM88, FOSB, JAG1, CD9, TTN, HEG1, TXN, BHLHE40, CCL2, PACSIN2, CAV2, INHBA, DUSP5, UPP1, CNN1, CRIP1, HLA-DRB1, KLF4, MDFIC, PPP1R15A, HIGD1A, B4GALT5, SNX7, NR4A1, ACKR3, CKB, FOSL2, LMO7, GJA1, PDK4, SGK1, JMJD1C, RASGRP3, EDIL3, SRGN, TCN2, TUBB4B, IRF1, PFN1, NPPC, RNF19A, XAF1, PELI1, ADAMTS1, B4GALT1, MAP1LC3B, MYL6, HSPA8, YWHAQ, DDX21, NFKBIZ, KLF10, CCND1, F2RL3, MYADM, KLF6, TUBA1B, RAMP3, NDRG1, PCDH7, ACTR3, ARID5B, PHLDA1, THSD4, NAMPT, ITM2A, HYAL2, ADAMTS4, DUSP1, FGL2, SDC1, TRIB1, MAFF, EVL, IFI44L, CRYAB, DNAJB1, SMTN, ODC1, B3GNT5, KRAS, HSP90AA1, DIAPH1, FAM107A, NFKBIA, DDX3X, ITGA8, RAMP2, PTP4A3, SOCS3, CAP1, RDH10, TIPARP, ITPKC, C1QTNF2, SLC12A2, SERINC5, CD81, TXNDC17, KLF13, PTPN5, MYC, GOLGA8A, TSC22D3, ICAM2, RTN4, MRAS, PDIA3, IGFBP5, PER2, MLF1, FKBP5, EFNB1, FKBP11, CDC42EP3, CALCRL, JUNB, RORB, MSN, CTSL, LMCD1, DYNLL1, ADAM15, GADD45B, CD55, IER5, TMSB10, SYNM, RHOB, RBM8A, TIMP3, NET1, SMAD3, CSNK1E, STXBP6, ZEB1, CD200, CACNA1C, FHL1, INHBB, SPATA13, HSPA5, TGFB2, YWHAH, YBX3, TUBA1C, ATP1A1, FOSL1, SLC25A25, PTPRG, HECW2, FOS, ZBTB21, CFAP20, CTTNBP2NL, F2R, KLF9, CSRNP1, BTG1, PDLIM5, APLNR, PLCG2, FRY, SERPINB1, CPE, BTG3, YWHAZ, RAPH1, ACTA2, HSP90B1, PER1, PMP22, ASAP1, TMF1, CALM1, HNRNPA2B1, PLAUR, LRRFIP1, TAGLN2, FAM3C, CHSY1, PDLIM7, CREM, BAG3, MAP1B, LPL, ISG20, SHC1, AQP3, CFL1, MYL9, MAF, TPM2, PTGDS, ALCAM, SERPINE1, CD83, TPM3, MT1M, PDLIM3, SPPL2A, PNP, IGFBP6, NBL1, THBD, TPM1, GLUL, KDM6B, MYH11, S100A11, DLC1, LRP11, BMP2, PRCP, VASP, DDX5, ID3, LMNA, EGR2, ARFGAP3, PRKAR2B, PLPP3, COX17, INSIG1, ZBTB16, BTG2, CEBPB, FGFR1OP2, DES, SORBS2, SERTAD1, SPAG9, MFSD6, DNAJB9, NFE2L2, CEBPD, IFI6, ARF4, ICAM1, TNFRSF10D, NFKBID, GLUD1, BST2, ITPR1, SOX17, DNAJA1, PTMA, PTGS2, HSPB8, EGR1, CUX1, AMD1, SLK, ATP2B1, CRIP2, SYNE1, TIPE3, FGR, IER2, MAP3K8, FOXP1, RHOC, NFIL3, ANXA1, NFATC2, CPNE2, PRDX1, NPNT, SDCBP, HSPA1A
Column: supplementary_table_2.xlsx-pc-S-EC3-Unnamed_25

Paper: PMC10831540 (part 3 of 3)
